Paper: PMC8447605 (part 1 of 2)
Gene lists read by software from the paper's tables and supplementary files (Rummagene). Names were converted to human gene symbols, whatever the organism studied; row order is not kept.

Column: EMBJ-40-e107182-s001.xlsx-Dataset_EV7-Kinase
Caption: all the four clusters, 10 were known regulatory sites (Fig 6D, Datasets EV6 and **EV7**)  Dataset EV7  Click here for additional data file
Genes (53): MELK, ARAF, MAPK13, LATS1, RAF1, CDK18, MAP2K2, NEK7, SRPK2, MARK3, MAP3K11, ERBB3, MAP3K21, MAST2, EPHA4, PKN2, ATM, EGFR, EEF2K, BCR, PTK2, CDK1, PAK1, ULK1, CDK12, ABL2, AKT1, NEK3, CDK5, MAP3K20, MAP3K4, PAK2, NEK1, MAP3K9, SRPK1, CDKL5, CDK13, BUB1, CDK9, SLK, TYK2, MAP3K1, MARK2, FGFR2, CDK11B, PRAG1, MAP3K3, NEK6, TNIK, EPHA2, NEK9, WNK1, TNK1

Column: EMBJ-40-e107182-s009.xlsx-Dataset_EV5-Gene_names
Caption: in the phosphoproteome, hereafter referred to as TPA2 and TPA3, respectively (Fig 1A, Datasets **[Link]**)  Dataset EV5  Click here for additional data file
Genes (113): SERBP1, HUWE1, PTK2, DOCK7, NFIC, HDAC3, GOLGA2, CLASP1, MED1, LIMA1, SIPA1L3, MTCL1, AKAP13, STX7, IFT54, SCRIB, AKT1, EPB41, ZC3H14, RBM25, IRS2, HNRNPK, LIG1, MAVS, LLGL1, KRT18, MCM3, HMGA1, ICE1, DENND4C, PXN, CDK2, PARVA, CDC42EP4, CAP1, BOD1L1, RALBP1, TUBB4A, SLC9A1, MYCBP2, RALGAPB, ARHGEF12, GBF1, EPS8, MYH9, SIPA1, VIM, MAP4, TBC1D4, BRCA1, MAPT, SPTBN1, ARFGAP1, FHOD1, EME1, TRA2B, NUP214, GTPBP1, E2F8, NFIA, SEC16A, ARFGEF1, SFSWAP, WIPF2, PUM2, NUCKS1, ARHGEF2, RAP1GAP, ATRX, MAPRE3, MIEF1, ARHGAP23, ADD3, BCOR, MYO5A, CDK11B, WRNIP1, NCK1, RHOV, ARHGEF7, CTTN, SON, PCM1, DAB2, EGFR, ARHGAP5, CARHSP1, NUMB, PAK1, TNIK, LARP1, ADD2, PACS1, TAOK1, C2CD5, RAB11FIP2, ZC3HAV1, RAF1, CLEC16A, BAG3, STMN1, CCDC88A, RRM2, ING5, LMNA, ARFGEF3, PDS5A, DIAPH3, ADD1, MTM1, IWS1, CLASP2, MCMBP

Column: EMBJ-40-e107182-s010.xlsx-Dataset_EV3-Gene_names
Caption: in the phosphoproteome, hereafter referred to as TPA2 and TPA3, respectively (Fig 1A, Datasets **[Link]**)  Dataset EV3  Click here for additional data file
Genes (2402): STK38, NRBF2, FGFR2, BAZ1A, RBM14, ZFC3H1, CCDC86, RAB27B, GINS4, MRTFB, GNL1, TTYH3, KLC1, SAP30BP, NELFA, DAB2, RBM5, HTT, PCIF1, PLEKHA5, CAPNS1, TBC1D24, SCRIB, KLF4, AGAP1, RALGPS2, FOXP1, TPD52, MCRS1, PHIP, EIF3B, DCTN2, ADNP, RPL15, USP16, RIPK2, SCAMP3, ELP1, SLCO4A1, CNOT3, NF2, MCM3, DPF2, SUZ12, CFAP97, MADD, ARHGAP5, VIRMA, RRBP1, RPUSD2, LRCH4, SNUPN, CALU, CYLD, KIF1B, PLIN3, SH3BP5L, OTUD3, GTF3C3, VGLL4, CDC20, PRICKLE2, SDE2, HSF1, SPECC1, MOV10, MED24, UFM1, CLSPN, MVB12A, SGTB, ARGLU1, SGPP1, EMD, ELOVL5, H1-4, TMX4, PATL1, ELAVL2, ITGB4, TP53RK, LDLRAP1, PRKCA, RETREG3, LRRC8A, CDC37, PHF2, CALM1, SNAPIN, TKT, PEX14, WDR62, TRIM24, SYDE1, PARD3, MIGA2, FGD2, CHLSN, GIT2, AGFG1, RIPOR1, BZW2, USP11, NAP1L4, SRSF11, ARHGAP31, MIS18BP1, ORC2, CDK12, BUD13, GRAMD1B, PI4KB, CTPS1, FGD1, NCAPH2, SPHK2, CCDC24, DBI, UBA1, TLE4, TNIP1, ARHGEF11, SCML2, FANCE, ARFGEF1, LRFN4, PPP1R12A, ESS2, LRRC47, EEF2K, CD2AP, ASAP1, TACC1, LAPTM4A, MTFR2, SMG9, PDHA1, EEF1D, SCD, FUNDC1, RABL6, NAA10, MAPK14, PTPN13, FAM91A1, LATS1, PAG1, GPCPD1, NIBAN1, STK11, TBC1D2, WDHD1, HSPH1, SPIRE1, SOX13, PIK3C2A, ZNF318, RGPD3, TMBIM1, NMT1, THUMPD1, HNRNPL, NONO, RAPGEF4, MDP1, FHIP2A, WRAP53, NUP35, CUL4A, RPSA, ARAP1, TERF2IP, EIF6, ARFGAP2, STX8, BAZ1B, SHB, TWF2, PRKCD, IFI16, JMJD1C, BRPF1, CDC5L, AKT1, SART3, MIER1, SMC3, CBX3, PIK3CD, GIT1, DOP1B, SMG6, KLC2, ADSL, UMPS, RFX7, TWF1, PALM2AKAP2, BCL7B, SCFD1, RALGAPA2, GPSM2, HAT1, TIAM1, SLC35G2, PPP1R3D, DARS2, AFDN, TTF1, TRAFD1, CCAR2, DHX34, NXF1, VPS50, ATXN1, BEGAIN, WAC, DYNC1H1, DGCR8, TFIP11, PLCD3, NHSL3, COMMD3-BMI1, MYLK, EDC3, EVA1A, NCOR2, DNMT1, LRWD1, COPA, NRDC, ASMTL, PKM, MRE11, GAL, UCKL1, SRRM2, METTL3, TRPS1, PNPLA6, KMO, RIGI, NCKAP5L, PRICKLE3, DDX20, CDH11, ZNF326, DHX29, KLF3, GRK6, STRN, EEF1A1, LIG3, PRKAB2, PGM3, EXOC2, MAP3K20, RPRD2, RER1, RAB11FIP5, TUT1, SKP2, ZRSR2, TBC1D2B, TUT7, CAV1, CASC3, WDR46, MTHFD1, NCAPD3, SLC35H1, TOP2B, CCP110, NFIB, BNIP3L, DBNL, SNX1, ERF, SASH1, SIPA1L2, PLCB3, NECTIN1, MAP7D3, LRRFIP2, PABPC1, HIRIP3, GCFC2, TFAP4, TRA2B, NBAS, NFX1, SHTN1, KANK1, ANKRD28, WDR20, EIF5, PITPNB, MTMR6, UBE4B, SPAG9, SAMD4A, RRM2, ATAT1, SYMPK, PHB2, RBM33, SNAPC4, ZNF503, EIF4G3, ARFIP1, MPHOSPH8, MTBP, PPP1R35, IRS2, PTPN21, ZFR, ATF7IP, STAG2, SMAD2, UBTF, CCDC137, GIGYF2, PPP1R10, CNP, NOP58, MED13L, IFIH1, RPL12, SAMD4B, STX4, CLIP2, RPS10, TBC1D25, SLX9, CDC16, GPR137C, QSOX2, SSX2IP, DTX3L, CSNK2A2, RBMS1, TRIM2, SLC49A4, TTC7B, DPH2, TOPBP1, BAD, C9orf78, DYRK4, HSPA4, NUP210, MTDH, ADAM9, DENR, MARF1, GAS2L1, PTOV1, IWS1, SUN1, STX12, LEO1, FAM171A1, RPL23A, TUSC1, PPIP5K2, MTMR3, SLC2A6, HMGCS1, SAFB, LUC7L3, FBXO4, CLCN7, TRIM47, PRKCI, KDM5C, PDLIM1, NEXN, PPP1R14B, BUB1, FBLN2, CIT, NUP205, ZNF592, SYNGR2, TMEM87B, CCM2, GBF1, CBY1, SUV39H1, EPB41L2, DDX51, FKBP3, CLPX, NUP214, RNF213, CCNE2, GTF3C4, MAP4K5, GMPS, BANF1, NOC2L, WEE1, ARFGEF2, ZBTB21, MICAL3, RNPS1, PLPBP, SCAF1, AKAP11, NUCB2, KAT6A, PCDH7, NAF1, CSDE1, NOMO3, FNDC3B, C2CD4C, PABIR2, RAPGEF2, CDK11A, ASH2L, YWHAZ, MRTO4, DAP, PRPF3, PKN2, HAUS7, BCL9L, MBD3, SRPK2, GRB10, NRSN2, PPAN-P2RY11, RIN1, ARHGEF28, NCOA3, EPRS1, ARHGAP19, ZFP36L1, ZDHHC5, IRF2BPL, SMARCAD1, DVL3, ZC3H13, ZNF462, EFTUD2, CDR2, ZDHHC20, XPO4, SLC16A2, SART1, SVIL, NOTCH2, JPT1, PAICS, ZNF687, ZNF768, LIN52, BCKDK, BRD4, SETX, WDR26, FAM76B, PPP1R2B, DDX54, VGF, HNRNPA1, ARID1B, EIF2AK4, HDGFL2, MIER2, MYO1E, FNBP1, CENPF, NUP88, TGFBR2, RAD18, EIF2AK2, DBN1, TRPV3, MYEF2, TMC8, FAM219A, TMEM51, WDR75, TTC7A, BLTP2, BCL9, GATAD2B, SNX12, ARHGEF10, LYSMD1, USP15, SYNRG, TOE1, RIF1, SLAIN2, MAPK1IP1L, BPTF, PPP6R1, PTK2B, AKAP17A, CTNNB1, STT3B, PAXX, ARF1, SUDS3, PDS5A, MED26, CCAR1, FAT1, APBB1, CHD4, HPS5, C17orf75, APPL1, ERCC6, PTPN14, RPAIN, SDC4, PDCD4, XRCC6, LUZP1, SLC16A3, AAGAB, ZNHIT2, SNAP23, KPNA2, KIAA1671, DDX55, TBC1D9B, RAB9A, BCL7C, CBL, USP20, PPP2R3A, ARMCX3, SPIN1, HNRNPUL2, NUP133, ADAM17, TMEM209, ABL2, SRP72, E2F8, MPDZ, NIBAN2, NIPBL, EBAG9, PCYT2, PARP14, PGM2L1, CYBRD1, SRSF2, LRRFIP1, EPS15, SH3BP4, AKAP13, INCENP, JUNB, ZNF609, MAP1B, RPL26, TMPRSS7, RGPD5, SACK1B, DHX16, ESYT1, TMEM132A, CAVIN3, TRIP12, SUPT16H, VCL, SRSF10, CCDC28B, BRD2, PARP4, GYS1, PSAT1, ANKLE2, RCAN3, ATP2B4, MON1A, PABPN1, MTX3, GTF2F1, ZFY, TJP1, CHMP2B, ANAPC4, SWT1, SRSF9, NIFK, PSMC3, PLEKHF1, L3MBTL2, KIF1C, PTS, DDB2, KATNIP, DAB2IP, CDC42BPA, ADRM1, SNX15, MAP3K7, GPATCH1, NKTR, CDCP1, TCEAL3, NAP1L1, CFL1, PSMF1, MAPRE3, SACK1D, TDRD3, RNF123, SSH3, H1-2, CCDC61, ZNF496, JUN, CUL9, BCL6, ACTG2, GOLGA2, PPP1R7, MAPK6, UCHL3, SCAP, DYNC1I2, RRS1, IKBKB, STAT1, LAMTOR1, MAP7D1, HEPACAM, PLCD1, SLC4A2, BICC1, RPS6KC1, ARID3A, AEBP2, ZEB1, PDPK1, UNC45A, KPNA6, NCAPH, MELK, PSMA7, CAPZA2, ENO1, DDX41, PCGF6, SLC1A5, EIF4ENIF1, PJA1, MTCL2, ERCC6L, ARHGAP39, BCL2L13, ERCC6L2, PARN, NUF2, HACD3, LIN54, HNRNPC, SPEN, BNIP3, SSB, DARS1, PPP2R5D, ARHGAP23, CDV3, APMAP, FKBP1A, PPIL1, PKN3, DMD, SH3GL1, UBE2O, SLC35F6, GRIPAP1, PPFIA3, EXOSC2, NDRG1, HNRNPA2B1, SLC25A32, CCDC82, TNS3, GPRC5A, PRKRA, BNIP2, KMT2D, SUSD5, PLEKHA4, CCPG1, ZMYND8, RAB2A, PCBP2, MSN, CMTR1, NUP50, NMT2, NUFIP1, SLC45A4, ATL1, DHX9, AP3B1, SLX4, TFRC, MAP2, VPS13B, KCTD15, HDAC1, NRBP1, GOLM2, SMARCA5, PRKD3, BRCA1, PTMA, SLC12A9, SACK1H, MFSD6, KIAA1217, C1orf52, EIF2B5, SP100, ANAPC2, ATF7, BSDC1, WDR43, RPS6KA3, DDX1, BRWD1, EHMT2, SOX15, ADGRL2, MCM3AP, VIM, INTS2, VAMP7, WDR70, ARPP19, RPL30, EIF5B, FOXK2, H1-3, GOLGA4, ATRIP, LARP6, GPATCH2, PRKAR1A, EHD1, RNF20, SLC26A6, ZZZ3, ZNF579, NUFIP2, CALD1, SAC3D1, SNRNP70, CLINT1, MAP4K4, SET, DOCK7, NCOR1, DOCK9, EXOSC9, VDAC2, TTK, NUP107, SMNDC1, EHBP1, U2SURP, MMACHC, DDX50, FAM133B, CDK16, PRRC2B, KIDINS220, ZNF740, CUEDC2, RAP1B, MSANTD3, CEMIP2, WASL, RRP15, CDK5RAP2, ADD1, ATP13A3, EZH2, ESPL1, ACLY, RPS2, RMP64, CTNNAL1, UBN1, FGF2, FAF1, SLC39A6, SKA3, MLF2, MTSS2, RIMS2, ANKRD11, RBM25, ARHGEF12, PSIP1, TPD52L2, SQSTM1, RAD50, MAPT, MORC2, GRAMD2B, ACKR3, ATRX, RTN3, KDM3B, EPSTI1, RCOR1, MXRA7, EVL, SDCBP, U2AF2, PDE8A, HNRNPU, RSRC1, FGFR1, EFHD2, SRRM1, GTF3C1, CCNH, TFAP2A, CKS2, ANKIB1, TMEM201, DIP2B, FARP1, LENG8, ACAP2, CENPQ, BCL10, SOWAHC, NRG1, KDM2A, TAF2, SMN1, HSP90AA1, RUSC2, ITPR1, HCFC1, ELAC2, KNOP1, NUP98, TGIF2-RAB5IF, PLEC, RERE, ATXN2L, CTTN, MINK1, NACA, ACE, FANCD2, LYSMD2, CLIP1, EIF2A, DENND1A, XRN2, NCK1, CTNND1, CDC42EP4, PPIG, RSRC2, NF1, ITGA5, PDXDC1, MAGED2, GTSE1, PEX19, FAM177A1, MARCKS, PARD6A, INTS3, SLC20A2, PPIL4, EIF1, PODXL2, ADD2, MOB1A, RAB11FIP1, WDR44, AKT2, PPP6R3, CAMK2D, CLUH, ENTR1, ARFGAP1, MGA, NEMF, ALDOC, EME1, ZNF512B, NSFL1C, GLYR1, LTV1, UTP18, ECPAS, RIC1, DSN1, LMNA, M6PR, RPA1, DCAF6, FOXO3, NUDT5, ZC3H15, KRI1, KIAA0319L, DNTTIP2, CRTC3, THOC1, EIF4G1, DOT1L, GPN1, ACSL4, PARD6G, ZBTB44, DEPDC5, MAF1, RANBP1, DKC1, MYC, COG5, MED1, CHEK2, NCOA5, CBX5, SIPA1L1, ATXN2, FAT4, PDIA6, CDCA3, PCLAF, R3HDM1, COMT, ZRANB1, PUM1, PDCL3, TCOF1, HNRNPD, PAM, ASXL2, HDLBP, GAK, TPM4, ZRANB2, TRIO, ARHGEF7, HMG20A, TCF12, FBXW9, TUBG2, ETV3, ICE1, HELB, HSP90AB1, PARVA, ZC3H11A, HJURP, CASKIN2, PGK1, ESF1, MVP, KIF20A, SRGAP1, OTUD7B, SF1, UBR4, TRIM16, STEAP3, FAM53C, SAP130, MACF1, LARP1, RPLP1, NHERF1, MIOS, LGALS1, ARHGAP17, DENND4C, RNF25, MTCL1, SOS1, TMCC3, GEM, ZNF100, NUP160, RANGAP1, ATG9A, PHAX, POGZ, SERBP1, NEK3, OSBPL8, EEF1G, DFFA, PPP4R2, EXOC8, SLC15A4, YWHAQ, SLC35B2, HMGA1, F11R, PRKD2, HACE1, VPS13D, ELF4, AHNAK, NEDD4, TMX2, PDCD5, HMGN1, WDR77, S1PR1, GTF3C2, AKR7A2, DHX57, FHOD1, NSRP1, SNTB2, YES1, CCZ1, ERC1, DAPK1, SLTM, CBARP, KDM1B, FBXO42, PDAP1, BSG, RCC1, CTDP1, PML, PIP4P1, SCG2, LMO7, CDR2L, PKN1, USP10, AIFM1, SLC12A4, RPS3, CD44, PTBP1, DROSHA, TMEM109, CCDC8, KAT7, CLASP1, DPYSL2, STK24, RPTOR, YJU2, EAF1, RELCH, STK3, ULK1, NUDC, PPFIBP1, RIC8A, SH2D4A, KDM4B, SYNE2, ARHGAP12, EIF4A3, SAFB2, EML3, GATAD2A, SLC12A7, CAMSAP2, INTS10, NUP188, EPS8, SLC22A6, EEPD1, DPM1, SMC1A, EIF4EBP1, RNF113A, ANAPC1, APIP, CSTF2, IFT43, DSP, RAMAC, YTHDC2, RAB11B, EML4, RAVER1, SRFBP1, SMARCC1, FAM53B, UBN2, MYH9, DSG2, CERT1, FUNDC2, NAB2, MED8, TTLL12, BCAR3, ABCF1, TJAP1, KCTD2, TBC1D22B, SMARCA4, FNBP4, MED12, SSH2, PHF23, MLLT1, MTMR9, PKP3, TRAM1, SON, RAI14, TXLNA, TOMM34, PDE1C, ANO6, SFMBT1, KSR1, PTPN3, DAXX, HNRNPAB, NME2, STIM2, PNO1, BAG2, PLEKHM1, RBM15B, PAK2, ZZEF1, PRPSAP1, BCKDHA, IQSEC1, SLC43A2, SDF4, RBM6, ANK1, PELP1, SP1, PRPF38B, SF3A1, RETREG2, PCNP, KIFC1, BCR, NUCKS1, TELO2, FRA10AC1, SKIC2, HERC2, CEP95, STX7, RBM23, MECP2, TPR, SETD2, MAPK3, ECE1, CRYBG3, PEAK1, ARFGEF3, SF3B1, LEMD3, MAPK4, PPHLN1, WDR12, SNX30, RPAP2, PWP1, INTS13, LSR, NMD3, PHLDB1, ATP11C, ZNF518A, ILF3, MPRIP, OSBPL3, SEC16A, FAM120A, MAP3K2, MYOF, SIK3, SLC9A1, CLK3, S100A11, NELFB, SLC6A15, SSH1, TIMELESS, ASAP2, STK4, ANKS1A, ALG5, PHF8, KTN1, STARD13, ZNF830, RPS3A, NECAP2, ANXA2, TASOR, RBBP7, ZFYVE19, DNAJC9, CETN2, HNRNPR, BRD9, C1orf35, RIOX2, UBAP1, DDX47, CANX, ALYREF, WRN, ZNF316, FRMPD3, HABP4, DNAJC5, ZNF395, OTUD5, CHAMP1, ABCC1, OGDH, SNRNP200, PLD3, SERINC1, RAD23B, IBTK, SENP2, PHRF1, PTPN23, TFDP2, RABGEF1, EIF2S1, POLD3, MARK3, PUM2, CTPS2, CTR9, RAB3IL1, PSMA5, RPLP2, SLIRP, IFITM3, SLC4A1AP, DCUN1D5, PRRC2A, CCDC102A, SSRP1, RAB3B, KIF24, PPP2R5C, RUNX1, SEMA4C, RAB7A, PBXIP1, TP53, ABCC4, USP47, WDCP, ANKRD17, PGAM1, TAOK1, CSNK2B, EI24, IGF2R, MRTFA, TVP23C, PTMS, RBMX2, STAU2, EDC4, IGF2BP2, MAML1, POP1, BAIAP2, ATXN7L3, ST13, TBC1D4, EFNB1, CRK, FXR2, RELB, DNAJA3, OSMR, TAF12, CRIM1, MET, DOCK5, BRD3, BAG3, NOP56, NUSAP1, TMCO1, LRCH3, PHKA1, TAF7, GON4L, OXR1, PAK1, NFRKB, USP6NL, SPTAN1, BOLA1, VCP, MYO9B, ZNHIT6, RIOK2, AFF4, RAD51AP1, PRP4K, STARD3NL, FLII, OGA, NUP153, BOD1L1, SPEG, STK26, AKAP10, YRDC, BMPR2, DSTN, AMPD2, TLN1, AKAP1, RAD9A, CD276, CTNNBL1, FNBP1L, SLK, PPP1R16A, EIF3C, CTNNA2, TEAD3, ACACA, CHMP2A, REEP4, BTF3, TSC2, APEH, VAMP3, PEA15, PDLIM5, NFIX, AKT1S1, TRIM32, TMEM131, C2CD2L, RSF1, UTRN, EAPP, PRPF38A, KHDC4, RPS6, ACTL6A, DST, PNN, SLC17A5, STIM1, FAM234B, SPG11, AKAP8L, PTGES3, SUGP1, ALDOA, AHCTF1, ESYT2, RALY, CHMP4B, G3BP1, CDK7, PAPOLA, MEF2D, CLPTM1L, CEP170B, SAMHD1, NOPCHAP1, SLC29A1, RICTOR, MASTL, CDK11B, NECTIN2, RBM17, PCM1, PHACTR4, COLGALT1, HMOX1, CNOT12, RTN4, ALS2, ATF2, RPS6KB2, BAG6, RANBP2, ABL1, NFIC, CDK17, STRN4, GAPVD1, PRCC, TTC4, SZRD1, EHD4, ATP2B1, CTTNBP2NL, ARHGAP29, NAV1, CNTLN, AKAP12, USP8, FAM131A, VPS4B, ARID1A, MARK2, AKIRIN2, ARHGAP32, CCT2, BCLAF1, SRSF3, ZNF200, EPHB4, DSTYK, TSC22D4, SLC12A2, DYRK1B, SAP30L, UBL7, DDX24, SLC3A2, ING5, EIF3E, PRAG1, CKAP2, DDX21, APLP2, SACK1G, PSMD1, RAB6A, MCM4, SNW1, EPS15L1, MACO1, H1-5, KIF18A, EHBP1L1, SCAF11, TRIM3, HBS1L, HELLS, RNASEH2C, C2CD5, SAV1, USP39, RPRD1B, H1-10, DYNC1LI1, DCP1B, ATG2B, POLR2A, ISCU, CAD, ZBTB10, KHDRBS1, TGS1, DEK, EFR3A, RPS17, EIF3J, KRR1, FMNL1, PCNT, USP1, CDYL, PRR5L, TRIP11, ITSN2, SLC19A1, HTATSF1, PACSIN3, ZC3H4, RFC1, ACSS2, MIA3, ADAM19, EEF1B2, DNAJC1, ACTR8, ANXA1, BCL2L12, FLNA, PALLD, TMX1, WWC3, TOP1, MISP, SEC22B, BAZ2A, ATG16L1, RPS18, MLF1, RABGAP1, EP400, RPS27, CLNS1A, BRMS1L, GOLGA3, RMI1, EIF3A, LUC7L2, SOWAHD, AKAP8, CDCA8, PFKFB2, VPS13C, ZEB2, TGFB1I1, WTAP, MAGI3, RACGAP1, RBBP8, SRGAP2, SURF2, PYGO2, ANTXR1, LRP12, DLGAP4, ILKAP, RCC2, SNTA1, CDCA7L, SLC38A6, KIF22, IRS1, SP2, ICAM1, RBM15, TRIP10, RRP1B, PI4K2A, PPM1H, NDRG3, JPH2, DUS2, EPB41L5, DCP2, DTNB, MON1B, AKIRIN1, RBM39, PHF6, SMAD1, PTPRK, COG4, FAM174C, SH2D3A, UBXN7, TNK1, PHACTR2, MTMR14, CNKSR3, CTNNA1, DIDO1, MAP3K11, OSBP, ZNF532, MYH10, TAOK3, TUSC2, OFD1, ARHGAP35, MAD1L1, DDX42, COPB2, MPZL1, EIF4G2, RAB14, DUSP16, ZC3H7B, TRAPPC9, CLASP2, TSC1, CSNK1D, DDA1, YIF1B, GPALPP1, PAK4, CNEP1R1, FRMD4A, WBP11, HECW2, CKB, WRNIP1, ARID4B, PRUNE2, RBMX, DENND5B, PGRMC2, SYAP1, FASN, AMOTL2, GPATCH2L, CSPP1, OPTN, TSLIG2, TBXA2R, OSBPL1A, MSL1, MIIP, PRKAA1, PI4K2B, LBR, ARHGEF17, HDAC4, USP9X, WIZ, POLR1G, ATL3, RBL1, LMNB1, NPM1, FAM110B, SPTBN1, KDM1A, LPIN2, SDAD1, PITPNM3, ARF4, LMNB2, GPRIN1, RBM8A, NT5C, PRKAB1, AP2A1, SETMAR, RAPGEF6, SUB1, ERRFI1, AAAS, RBM10, NAGK, RPS8, SLU7, MZT2A, SCNM1, TIMM8A, FLCN, SNX3, WASHC5, SF3B2, CWF19L2, NUP155, REPS1, DMXL1, MAST2, RABEP1, TRA2A, MYCBP2, NGRN, KMT2A, SEC14L1, HSPA9, DDX3X, TFE3, TPX2, TRAPPC12, UPF3B, COASY, MYO1C, PPP1R14C, SND1, SLC16A1, AAK1, EHD2, UCK1, NUMB, GOLGB1, BCAS3, RAB32, RPLP0, SFSWAP, RPP25, RPL18, MED14, RAF1, SGTA, IVNS1ABP, ELAVL1, NCBP3, MBP, TBC1D15, AP3B2, CHTF18, HNRNPK, IMPDH2, CCDC88A, WARS1, TAF3, NOL8, CHD7, NCOA2, ATAD1, TFDP1, ZC3HC1, C12orf43, RNF130, PRKAR2A, MARCKSL1, TAGLN2, DNM1L, ACTB, ZYX, ITPRID2, UGDH, CDCA2, TMOD3, MSH6, TRMT6, GINS2, SLC38A2, GOLM1, CCNK, PCYT1A, SRRT, NOP2, CAP1, N4BP1, ASCC3, NUMBL, SENP6, CD2BP2, CDC42SE1, KANK2, ZNF593, TMEM230, USP24, NSL1, YKT6, ZFAND5, RAB23, CDC42EP3, TMEM87A, XPC, MAP3K8, VCPIP1, SNRPF, CPD, RMDN3, PTPN1, PLS3, CPSF7, KIAA0930, NELFE, NBN, HARS2, PSEN1, HSPB1, GLI4, CDC23, KIAA0753, KALRN, FKBP15, TMSB4X, SSR1, AATF, HRH1, TRIT1, CCNY, ZC3H14, TOM1, TANGO6, CCDC43, UPF1, TMEM192, ROBO1, BMP2K, ATAD2, NFATC4, RO60, MICAL1, WIPF2, PIAS1, MRGBP, ZNF668, EEF2, PEBP1, SDC1, CSTB, ARK2N, EEA1, TOPORS, BAIAP2L2, HS1BP3, DIS3L2, DLG1, PPFIA1, YTHDF2, PSME4, CARMIL1, RPS6KB1, KIAA1143, CCNL1, NUCLEOLIN, GNL3L, CCT5, PRPSAP2, CAAP1, RPS6KA1, THOC5, ARRB1, TCEAL4, MACIR, CIC, SRSF1, EIF4H, PNISR, FBXL20, CHCHD3, DCAF8, WNK1, TRIR, BET1L, NDC80, SUPT5H, LRMDA, PROSER2, LIG1, USP13, FOSL2, HUWE1, DLG5, EIF3G, SEC31A, EIF4B, KIF2C, CDC26, MAPKAP1, TFEB, PGM1, PABIR1, SLC7A5, TLN2, GAB1, ENSA, OBI1, SLC35A5, PPP4R3A, CSNK1E, PA2G4, IRF2BP1, TNFRSF21, OCIAD1, ARID4A, AKT3, MAPK1, SPINDOC, XRCC1, GCOM1, IL13RA1, FLNC, CLIC1, DDX5, RNF19A, NOP14, PDS5B, DNAJA1, FGFR4, ZC3H18, STOML2, SH3KBP1, RNPEP, MLPH, SMG1, CAVIN1, TMEM179B, PSMA4, HSPD1, GOLGA5, SRSF7, KRT18, VDAC1, SLC36A4, OTUD4, RANBP3, MAP4, ZC3H8, SMTN, ZFYVE26, UIMC1, HECTD1, CCDC6, ANKZF1, CKS1B, CAPZA1, STRIP1, GNGT2, KIFAP3, BAIAP2L1, PAXBP1, ARL6IP4, MID1, PPP1R15B, BABAM2, AVEN, YBX3, GPR39, ANKHD1, ACSL3, RABGGTB, ARHGDIA, TERF2, PRPF40A, ATN1, STUB1, TICRR, MAP2K2, ZFP36L2, ZSWIM8, ABLIM1, PLEKHA7, STMN3, SEMA4B, ZNF638, HNRNPDL, WASHC2C, DVL2, LARP1B, SAE1, CARHSP1, TP53BP2, HNRNPM, GLCCI1, MDN1, RFFL, PPP1R13L, SLC26A2, EIF2S2, HP1BP3, GPATCH8, HSD17B4, SIK2, UNG, ZBTB7A, LAS1L, STING1, RAB12, PCF11, ATL2, E2F1, ANLN, NAT10, TNRC18, MYBBP1A, SMC4, IFT38, PTPRA, BLOC1S3, ANKRD26, CD46, HTR1B, BICD2, UBAP2L, RBM12B, CMIP, GTPBP1, OSBPL11, BYSL, CEP43, TACC3, RPL14, CCDC167, CAMK4, EVA1B, RB1CC1, PPP2R5E, PIEZO1, DCP1A, CIRSR, ARAF, FRMD8, BRIX1, RBM27, RAB7B, ETV6, SLC9A7, RTKN, HDAC7, CLN3, TNFSF9, NEK9, ANKRD13D, MAP7D2, TRIM28, LDHA, OGFR, TOP2A, ORC1, NOL12, TOX4, LASP1, BIN1, ILRUN, TUBA1B, TOMM22, METAP2, SMARCC2, PHC3, PSMG1, NOLC1, SNX2, OXTR, TEX2, RAPH1, POLR3E, TRAF2, CARMIL2, KIF13B, YTHDC1, SUPT6H, PSMD2, USP4, ECE2, WWTR1, TMEM45A, PGRMC1, PSMA3, PRR12, DBF4, NME1, MAP1A, BICRA, TRIM33, CEP350, CHAF1B, PRRC2C, YWHAE, RELL1, PPIA, SCAF8, SRSF5, SYVN1, XPO6, CDK13, IGF2BP1, PTTG1IP, CCNL2, FRMD6, UTP20, APC, PTPN12, ABRAXAS1, IL6ST, TMEM185B, YAP1, CAMSAP1, HEATR6, BRSK2, HNRNPH1, SP110, CHD3, MIDEAS, FCHO2, MTA1, STMN1, PAFAH1B2, CDS2, CDK2, PBRM1, TMCC1, MCM6, ATP2A2, ATXN10, IRF2BP2, AJUBA, TSSC4, CCDC9, UBXN2B, PRRT3, ZC3HAV1, POLA2, ARHGAP21, ARHGAP1, SH3PXD2A, UTP14A, PTDSS2, REEP3, MTFR1L, FERMT2, MDC1, TMEM94, SYNPO, STK11IP, WDR33, FTSJ3, TJP2, SLC20A1, OXSR1, CDC42EP1, PACS1, NCAPD2, RPS27A, EPN1, RALGAPA1, LEMD2, TMEM9, HDGF, TCEA1, NPDC1, UHRF1, FOXK1, BRD8, EPHA2, KIF23, ALKBH5, NOL9, SCAF4, FLNB, PLAA, C9orf40, GORASP2, SIN3A, MIA2, LARP7, PPP6R2, SEC23IP, NOB1, PARP1, PDLIM4, MTA2, PFKP, PPA2, EGFR, GIGYF1, IFT54, URGCP-MRPS24, INF2, MAFB, SIRT1, CTIF, ARHGEF2, LARP4, RAB31, MTMR12, PKP4, MATR3, NCOA7, CPSF6, CHAF1A, SMCR8, ZNRF2, ZNF217, KIF4A, PHLDB2, CDC25B, ZNF655, DGCR2, HDAC2, PLCG1, UCK2, TCF3, FXR1, CLASRP, NIN, NASP, MYO18A, EDF1, MIEF1, DHX8, AP3D1, BACC1, UBR5, FAM193A, UFD1, FRYL, CEP131, PPP1R18, USP7, KPNA3, IQGAP1, HELZ, DIAPH3, CCNYL1, TRIP6, DNAJC2, PDLIM7, TRIOBP, SORBS3, CC2D2A, PTDSS1, TERF1, COIL, STXBP5, SYNC, FMNL2, TMF1, GAPDH, PBDC1, ASPSCR1, TAX1BP3, PAWR, ACIN1, CDKN3, ITGA4, SURF6, JUP, KIF5B, CDCA5, YEATS2, PLEKHG2, FANCI, CEP170, CRTC2, IL1RAP, MCM2, WAPL, KIF13A, ADAR, SUGT1, RBM7, RBM34, IPO5, ERCC5, WWC2, MFAP1, MKI67, PHF14, HOXB6, SEC61B, LGR4, SMARCA1, NDE1, FSTL1, NKAP, SLC12A6, EXOC1, BIRC6, YY1, GABARAPL2, PURB, BRAF, NFATC2IP, RALBP1, MICALL1, HPS4, DLGAP5, MEPCE, HSP90B1, GTPBP4, PBK, TP53BP1, THRAP3, UBE2J1, EIF3H, SAMD1, MYPN, THOC2, NANS, SLC4A7, JUND, VPS51, SAP30, STAU1, DNPH1, MYL12A, MAP1S, CDC25C, DOCK1, GDI2, BABAM1, HIF1A, TBC1D10B, PNKP, PARG, RBBP6, CHRD, KHSRP, TTC28, FIP1L1, BORCS6, RASAL2, TMPO, CDK1, PTK2, RBL2, LLGL1, TALDO1, SRSF6, KIRREL1, STRN3, SAR1A, SLC30A1, HAUS6, SETDB1, ANKRD50, PDE7B, DNAJC21, MFF, BMS1, LSM14A, AHNAK2, TANC1, POLA1, SUMO1, BCAR1, NECTIN3, TSNAX, RPL4, CFL2, CHD1, RIOK1, SPRY4, PTPN2, DNAJC17, ITGB1, CCDC93, API5, VAMP4, TMSB10, RBM26, SNIP1, GJA1, C1orf226, CHMP7, IFNAR1, SIPA1, GNG12, SPATA18, PAGR1, TGOLN2, TACC2, USP5, PRKDC, CHMP3, CHERP, STK10, PANK2, SHROOM3, PSPC1, IFIT3, TOMM70, HEXIM2, SCYL1, USPL1, SMARCD2, SRC, SACS, TANC2, RSL1D1, HELZ2, WIPI2, TPI1, LIMA1, RRAGC, RRP12, CDC42EP2, RNF169, PIKFYVE, TOR1AIP1, AFTPH, ARHGEF18, YBX1, VAPB, SHC1, ZMYM4, EPHB2, GSDMD, IARS1, CAV2, PXN, PTTG2, GTF3C6, ZCRB1, PHF3, EIPR1, NFIL3, BASP1, KCNQ5, WWC1, NUMA1, SLC38A1, CHD8, ADCY6, DOCK10, NCAM1, ERICH1, LARP4B, DTD1, PCBP1, POLDIP2
